Source: Rummagene, which extracts columns of genes from supplementary tables. Genes are given as human symbols even where the study used another organism, and not in the table's order.

Genes (7): CANX, HSPA9, SIGMAR1, HSPA5, ITPR2, PPID, VDAC1
Column: DataSheet_1.docx-0-Supplementary_Table_1_Information_of_key_Ca2_transport_genes_and_encoded_proteins_in_the_MAM_region_1
Caption: finally screened according to their gene expression and transcription levels in liver tissues ( **Supplementary Table 1**)  Click here for additional data file

Genes (5): PPID, VDAC1, HSPA5, HSPA9, ITPR2
Column: DataSheet_1.docx-0-Supplementary_Table_1_Information_of_key_Ca2_transport_genes_and_encoded_proteins_in_the_MAM_region_2
Caption: finally screened according to their gene expression and transcription levels in liver tissues ( **Supplementary Table 1**)  Click here for additional data file

Paper: PMC9846251
